Gene lists read by software from the paper's tables and supplementary files (Rummagene). Names were converted to human gene symbols, whatever the organism studied; row order is not kept.

Genes (9): IFT38 GPSM3 SATB1 ARHGAP17 UBQLN3 ACVR2A FAM161B ARK2N CFAP36
Column: 41598_2022_10174_MOESM1_ESM.xlsx-2_AAbs_with_high_ICCs_examples-Official_Name
Caption: AAb-specific reproducibility estimates and average intensities for **IgG**  Supplementary Information 1

Genes (50): CLTA KCNAB1 HSH2D PRKAG2 MYOT MAPRE1 AFF4 ARFGAP1 ZNF688 ABCF1 AMOT EDIL3 C9orf78 DST ANXA2 KCNJ10 LENG1 TNNI3 TWF1 CTTN SCEL KCTD18 ANXA5 TRIM21 EDNRA LARP4 CLIP4 NEK1 RBPJ DDX42 CSRP2 PHLDA1 LRATD1 TTN PPP1R10 RAD51AP1 SH2D2A GRK2 ICA1 ZHX2 CHRM2 PRPH TNNT2 AGTR1 ZNF207 RPA1 C1orf87 ABLIM1 SYTL2 UBE2V1
Column: 41598_2022_10174_MOESM1_ESM.xlsx-3_AAbs_in_healthy_individuals-Unnamed_7
Caption: AAb-specific reproducibility estimates and average intensities for **IgG**  Supplementary Information 1

Genes (75): ANXA1 CIAPIN1 MN1 DDX53 UQCRC1 RALA CTSF TRIM39 DAXX KSR1 POMC ATF3 COPS2 EGFR MDM2 CENPF PIP4K2C TNF NPM1 AHSG C1QTNF1 ASAH1 WBP2NL TAS2R8 SOX2 CTBP1 RNF216 FGFR2 ZBTB16 GPANK1 UBL7 ETHE1 BDNF PTEN HRAS SRSF2 CASP8 IGFBP2 PPHLN1 TEX264 DOK2 GNA11 CTAG2 NXF3 UHMK1 SLC44A3 CLDN2 PVR MAGEA4 MFGE8 TERF1 PSRC1 PDGFRA ZNF428 ALDH1B1 NUDT11 NT5E DDX4 MEN1 MAGEC2 NRAS CA4 GNAS IGF2BP1 STYXL1 H3C2 MAS1 HOXD1 MYC IGF2BP3 ICAM3 RRAS2 ATP6AP1 TRIM21 NSG1
Column: 41598_2022_10174_MOESM1_ESM.xlsx-4_AAbs_and_Cancer-Unnamed_0
Caption: AAb-specific reproducibility estimates and average intensities for **IgG**  Supplementary Information 1

Genes (76): WBP2NL MEN1 TRIM39 MDM2 PVR FGFR2 MFGE8 NRAS MAS1 TEX264 SRSF2 NPM1 AHSG ASAH1 SLC44A3 PIP4K2C PDGFRA MN1 TSC1 PIK3CA UHMK1 KSR1 ATP6AP1 TAS2R8 TP53 STYXL1 CIAPIN1 IGF2BP1 TERF1 MAGEC2 ANXA1 ETHE1 COPS2 MYC PTEN CTAG1A ATF3 IGFBP2 RALA ZBTB16 SOX2 BDNF RRAS2 DAXX ICAM3 ACVR1B ALDH1B1 CTAG2 GPANK1 RNF216 CLDN2 MAGEA4 CASP8 CA4 ZNF428 C1QTNF1 TNF GNA11 CTBP1 DOK2 HOXD1 NXF3 DDX4 GNAS NUDT11 PSRC1 UBL7 PPHLN1 HRAS NT5E CTSF CAGE1 EGFR POMC UQCRC1 NSG1
Column: 41598_2022_10174_MOESM1_ESM.xlsx-4_AAbs_and_Cancer-Unnamed_21
Caption: AAb-specific reproducibility estimates and average intensities for **IgG**  Supplementary Information 1

Paper: PMC9008031
